Gene lists read by software from the paper's tables and supplementary files (Rummagene). Names were converted to human gene symbols, whatever the organism studied; row order is not kept.

Genes (12): ATP5PF, C2, C3, C4A, C5, C6, C7, CD80, F2, F3, F5, PLEKHM1
Column: v1.xml-Table_1-Sample; v1.xml-Table_2-Sample; v1.xml-Table_3-Sample

Paper: PMC13576614
